Gene lists read by software from the paper's tables and supplementary files (Rummagene). Names were converted to human gene symbols, whatever the organism studied; row order is not kept.

Genes (5): CCND1, CTNNB1, AXIN2, RPIA, CCNE2
Column: pbio.2003714.s007.docx-0-Target
Caption: Cat#4367659, Applied Biosystems. Gene expression was amplified with the primers listed in Supporting information: **S1**  The primer information for qPCR analysis in human cancer cell lines.This table lists the human qPCR primers. qPCR, quantitative PCR.(DOCX)  Click here for additional data file

Paper: PMC5786329
